Gene lists read by software from the paper's tables and supplementary files (Rummagene). Names were converted to human gene symbols, whatever the organism studied; row order is not kept.

Genes (8): CDC7, GP5, C10orf90, FAT2, FREM1, DMBT1, KCNA1, CSMD1
Column: mmr-15-05-2489.nxml--Hugo_symbol
Caption: The predictive impact of amino acid substitution on functional evidence was analyzed using PolyPhen-2/SIFT (**Table I**)  Selected somatic mutations predicted by Polyphen to affect protein functionCSMD1FREM1GP5KCNA1CDC7DMBT1FAT2C10orf90

Paper: PMC5428716
